Paper: PMC12656530
Gene lists read by software from the paper's tables and supplementary files (Rummagene). Names were converted to human gene symbols, whatever the organism studied; row order is not kept.

Column: elife-105541.nxml-Author_response_table_1-Gene_ID
Genes (32): PRKDC, TUBA1B, SYTL2, SYNE1, GCN1, PHKA1, RNF213, YWHAE, ATP5F1A, KHNYN, SYTL1, TUBA1C, SEC23A, HSPA5, XPO7, FTSJ3, KPNA4, YWHAB, SYTL5, BANF1, H3-5, CSE1L, KPNA2, HSD17B4, ACADVL, MACF1, STIP1, AGL, RAB27A, SYTL4, RPN1, SYTL3

Column: elife-105541-supp1.docx-0-Gene_ID
Genes (163): TUT4, ATXN10, DPYSL2, ACTB, CNN3, LAMC2, ACAA1, IPO7, UBA6, CIAO3, MAT2A, ENY2, GSTK1, STAT3, TAB2, UBA1, SQSTM1, CHORDC1, TRAF2, SH3KBP1, NEDD1, RIPK2, TK1, MTAP, TTLL12, JAK1, PRMT3, INPP4A, TRIP13, RBX1, TCEAL4, PHLDB1, HSPA4, DPYSL3, ARMCX3, ACACA, SUGT1, KNL1, CASP2, RRM2, KNTC1, PDCD6IP, PTPN23, ANXA1, MOGS, SH3GL1, FAM120B, STAU2, SFN, LRRC40, ACTR2, ARF5, MCMBP, TUBGCP3, DECR1, GRB2, STRN, MVP, LIMD1, GMPS, HMMR, SESTD1, CAPNS1, KIF1B, PLCG1, GNA13, MMP2, UBAP2L, CAT, KIF11, RELA, PRDX2, MAPKAPK3, FLNC, CBR1, NCAPG, PAPSS2, KIF5B, MAT2B, MAP3K6, RNPEP, AHNAK2, SEC23B, MYH9, KRT18, ERCC6L, TBK1, CIAO1, LAMB3, PPME1, RASA4, NFKB2, SRR, MYD88, PSMD13, CEP55, PFKFB3, STIM1, P4HA2, RAB27A, NCAPD2, LARP4, MMADHC, METTL26, MOCS2, CNN2, TNS3, FLYWCH2, SEPTIN9, NOSIP, PRKAR1A, ARHGAP28, TUBB2A, CACYBP, PXN, S100A16, ATP6V1A, SACK1D, METTL2B, SLAIN2, PKP3, DICER1, ZC3HAV1L, ANXA2, DBNL, EIF3D, CTTN, CLU, TSNAX, FBXL18, UFSP2, RIPK1, CARHSP1, CDK5RAP1, SYTL5, TSN, MAP2K4, DNAJB2, TMED10, TIMM13, IKBKG, NECAP1, VPS37B, HACL1, DNMBP, KIAA0930, PPIA, FLCN, POLR2B, RPS6KA4, ATG4B, PDLIM2, IPO5, DOK1, INF2, UBXN4, NRBP1, GGA2, SMYD5, PSMD9, CIAPIN1, TGFB1, ARHGAP29
